Paper: PMC13796484
Gene lists read by software from the paper's tables and supplementary files (Rummagene). Names were converted to human gene symbols, whatever the organism studied; row order is not kept.

Column: Table2.xlsx-Table_S8-Unnamed_10
Genes (383): ZSWIM9, IRF9, WEE1, ITGA3, APOE, ECT2L, CCDC40, OR52I1, FAM246A, SNRPN, HLA-B, NOMO3, HAS3, ZNF100, FCRLA, MESP1, PET100, XYLT1, RGS16, PPP1R36, PRSS57, RGS20, GPR52, NDUFA13, TEX22, TMEM185A, BAHCC1, GCK, UTS2B, GRID1, CCDC38, SWSAP1, SMPD3, C1QC, HHLA2, KLHDC8B, CXCL2, TMEM119, TMEM200B, CSMD1, CCDC24, LTB4R2, ZCCHC2, IFNL1, UBE2QL1, MCF2L, H1-0, HPR, TMEM184A, PRRT4, NFYB, CFAP410, EHMT2, ESPL1, EPS8L1, HES4, DEFA1, TEX101, PTCD1, VARS1, TMEM17, CERS6, CAMP, MYOM1, CEACAM6, OLIG2, LST1, SPINK2, MS4A4E, MARCHF9, RAPGEF5, CCDC163, CD2, SPDYE13, LY9, RAD51, SCART1, LURAP1L, CARNMT1, RGS12, BPI, NUDCD1, LONRF2, TIMM21, TAMALIN, SYN1, MOV10L1, EIF5AL1, PTGR1, SNAI1, PSMA2, LAMP3, HIC1, SKIL, GCOM1, WNT2B, DMRTC2, UPB1, RAB38, TYW1B, NOMO2, CEACAM8, TBX6, LRIT3, GNAI1, DYRK4, TUBB4A, PRXL2B, SMIM24, UBQLN4, GIPC2, BOLA2-SMG1P6, H4C16, TTLL9, FXYD6, TUFT1, RAB20, TBC1D3C, GPR183, PTGER3, ZNF511, ASB17, SPOCK1, RASSF6, UNC5B, ZDHHC19, NACAD, C1orf216, ABCA1, APOA2, CFAP210, ITGB7, PCSK5, BEX1, GDF15, AQP8, SOCS7, PRSS33, FCGBP, GGT1, HDDC2, GSDMD, LRGUK, MTMR7, CNRIP1, HLA-C, OLR1, FNDC7, MYO7B, NME1, GPC4, PTGER1, TCEAL8, MPO, AVPI1, LOC102723728, H4C11, SEMG1, FAM124A, DUSP4, ETV7, STOX2, ACMSD, MUC12, CSF2RA, C14orf119, ACER1, CDCA5, LBH, EPS8L2, MOAP1, ZCCHC12, MYEF2, KANK3, EXTL2, DPF1, SPARCL1, RAP1GAP2, RNASE3, COL17A1, COL28A1, TDRD12, SMIM30, SGK2, ANLN, ENC1, GRM2, MTPAP, DNAAF3, TRIM71, PSMB8, NBEA, TK1, TSHR, DEFA1B, CYP2D6, SDE2, CRABP2, AKAP17A, LDB3, SLC29A1, SGCD, LDB2, PLP1, FAM167B, OR56B2, LOC124906603, LPO, P2RY2, NPIPA6, SRSF12, PIGU, C7orf57, SERPINH1, NOMO1, SLC27A2, PTGDR2, ILDR2, ZNF559, LGALS4, ETV6, ZNF124, SLC41A3, UGT2B17, TAMM41, NUTM2B, FOXM1, PSMB9, SAMD8, PLAAT5, TXNDC2, NDC1, TP53AIP1, GNG10, TCF7L2, SCGB3A2, ABTB2, CRTAM, TRIM26, ARMC9, H4C8, TMEM52B, FRG1, SPDYE10, PRSS41, WNT16, CCNJ, RAB44, HDAC8, SIGLEC6, DSN1, SYP, PPT1, LAYN, SERPINI1, ANKRD34A, FCGR3A, DCAF4, ALOX15, IL7, INTU, SLC17A1, GTPBP6, TMBIM4, RNF182, MTFP1, DHX16, ARHGEF17, CTSG, CCDC80, PLCB4, CDO1, SIGLEC11, BEAN1, ABO, APOL4, SLAMF6, SCG3, NWD1, TRIM7, DSCC1, POFUT2, KAZALD1, PLAU, LCN2, LOXL1, SH3D19, TP53I3, NKD1, TZMP1, GADD45G, NBPF1, FER1L5, PRSS21, MINPP1, ADGRE1, SERPING1, TP73, NUTM2E, LY6E, KLK1, MED19, TMEM225B, RRM2, NQO1, DUS4L, SNURF, TMEM217, PAPSS2, HMGB3, OLFM4, RAD17, DNAI1, IHO1, HOXA5, CDC25A, HSF2BP, SEMA3B, CIART, DNLZ, TNFRSF13B, TIGAR, RRN3, ADARB2, ADSS2, ARG1, RFC3, SEZ6L, COQ3, ANKDD1A, BTN3A2, UTF1, CENPP, DOCK6, ANO5, S100P, ZNF66, DIABLO, TUBB, SEC14L2, SLC12A1, CEBPE, PTRH1, KLF13, HLA-E, CPXM1, CYYR1, TSPEAR, MSLN, ICAM1, RBM6, ZFP37, ATF6B, SLC2A5, OR52I2, RPS10, PHGR1, CBY1, RAB7B, KAT14, TRMT61B, NAP1L2, IFFO2, FBN1, IL17REL, CLHC1, UPK3A, SPATA31C1, VAMP7, TMEM132D, CD1B, AASDH, CAND2, POLR3K, BATF2, HLA-F, PXMP4, FAM227B, TFAP2A, EPB41L1, ARSJ, LOC124904542, SLCO4A1

Column: Table2.xlsx-Table_S9-Unnamed_1
Genes (17): HIC1, QKI, ICAM1, RPS10, COX6B1, WNT2B, NDUFA1, TP53, GDF15, HIF1A, UQCRH, COX7A2, FCGR3A, CCR2, UMPS, CCR5, TCF7L2
